Gene lists read by software from the paper's tables and supplementary files (Rummagene). Names were converted to human gene symbols, whatever the organism studied; row order is not kept.

Genes (14): PDK1, CTU1, TSC2, RPS6KB1, FKBP1A, TPT1, TSC1, E2F3, SGK1, RPS6, STK11, MAPKAP1, RICTOR, IARS1
Column: srep45830.nxml--Protein_name
Caption: homologs of TORC2-specific proteins, such as RICTOR and SIN1, were present in cotton genome (**Table 1**)  The putative components of TOR signaling pathway in cottonSIN1RICTORPI3KαPI3KβPI3KγTSC1TSC2IRSSGK1Akt4EBP1AMPKLKB1mLST8RAPTORmTORFKBP12PDK1S6KRPS6α4E2F3ATPBD3TCTP

Paper: PMC5379187
